Paper: PMC11940781
Gene lists read by software from the paper's tables and supplementary files (Rummagene). Names were converted to human gene symbols, whatever the organism studied; row order is not kept.

Column: pone.0318696.s004.xlsx-Diabetes_mellitus_GSE95849-Group; pone.0318696.s004.xlsx-NAFLD_GSE89632-Group
Genes (7): RSAD2, AURKA, OAS1, BRCA1, TLR7, NUSAP1, ISG15
